Source: Rummagene, which extracts columns of genes from supplementary tables. Genes are given as human symbols even where the study used another organism, and not in the table's order.

Genes (2315): A1BG A4GALT AAK1 AAMDC ABAT ABCA12 ABCA6 ABHD11 ABHD14A ABHD8 ABITRAM ABLIM1 ACADM ACADSB ACAP3 ACBD5 ACBD6 ACER2 ACKR5 ACOT7 ACOT9 ACSM5 ACTA2 ACTBL2 ACTL6A ACTR2 ACTR3 ACYP1 ADA ADAM19 ADAM8 ADAMTS7 ADAP1 ADAT2 ADAT3 ADCY3 ADGRA3 ADGRG3 ADIRF ADM ADPRH ADSL AEN AFDN AGAP3 AGPAT3 AGRN AHCYL2 AHNAK AHRR AIF1 AK2 AKAP1 AKAP13 AKAP7 AKIRIN1 ALCAM ALDH3A2 ALDH6A1 ALDOC ALG13 ALG5 ALKBH2 ALOX5 ALOX5AP ALPG AMD1 AMN AMPD3 ANAPC1 ANAPC10 ANKRA2 ANKRD13A ANKRD13D ANKRD16 ANKRD33B ANKRD37 ANO10 ANO6 ANO9 ANP32B ANP32E ANXA4 ANXA5 ANXA7 AP1B1 AP1S2 AP2M1 AP3S1 AP5Z1 APBB1IP APH1A APLP2 APOBEC3C APOBEC3F APOBEC3G APOBEC3H APOBR APOL1 APPL1 APRT APTX AQP3 AQP9 AQR ARF4 ARF5 ARFGAP2 ARHGAP11B ARHGAP18 ARHGAP25 ARHGAP32 ARHGAP4 ARHGAP40 ARHGAP44 ARHGEF10L ARHGEF15 ARHGEF19 ARID3A ARID5A ARL2 ARL6IP4 ARL6IP5 ARMC1 ARMC5 ARMC6 ARMC9 ARMH3 ARNT ARPC2 ARPC5L ARPP19 ARRB2 ARSA ARSD ASB10 ASB2 ASB9 ASCC2 ASCL1 ASF1B ASNS ASPHD2 ASPM ASPNAT ASPSCR1 ASTN2 ASXL2 ATAD2 ATAD3A ATAD3B ATF3 ATF4 ATF5 ATF6B ATG16L2 ATG3 ATOSB ATP1A3 ATP1B3 ATP5MGL ATP5PO ATP6AP1 ATP6AP2 ATP6V0A1 ATP6V0C ATP6V0E1 ATP6V1A ATP6V1B2 ATP7A ATXN1 ATXN3 AUP1 AURKA AURKB AUTS2 AVEN B3GALNT2 B4GALT2 B9D2 BAG5 BAHD1 BAIAP2L1 BASP1 BATF3 BAX BAZ1B BBC3 BCAS1 BCHE BCL11A BCL2A1 BCL2L12 BCL3 BCL9L BCLAF1 BECN1 BEX4 BFSP2 BHLHE22 BHLHE23 BHLHE40 BID BIK BIN3 BIRC3 BIRC5 BIRC6 BKGD BLM BLNK BLOC1S2 BLVRA BMP2 BMP2K BMP4 BMS1 BNIP3 BNIP3L BRCA1 BRCC3 BRI3 BRIX1 BTBD6 BTG1 BTG2 BUB1B BZW2 C12orf75 C1QBP C1R C1orf122 C1orf35 C20orf141 C21orf91 C3orf18 C5orf15 C5orf63 C9orf153 C9orf40 C9orf78 CABLES1 CABP5 CABYR CACFD1 CACNA1C CACNB2 CACYBP CAD CALM3 CALU CAMP CANX CAPG CAPS CASK CASKIN1 CASP10 CASP4 CASP5 CASP7 CAST CASTOR1 CAT CATSPERD CAVIN1 CBS CBX1 CBX5 CCDC125 CCDC137 CCDC144A CCDC167 CCDC172 CCDC28B CCDC57 CCDC66 CCDC85B CCDC86 CCDC88B CCDC9 CCDC90B CCDC92 CCDC97 CCL16 CCL17 CCL22 CCL24 CCL3 CCL3L3 CCL4 CCL5 CCM2 CCM2L CCNA2 CCND2 CCNE1 CCNE2 CCNG1 CCNI2 CCR7 CCS CCSER2 CCT4 CD151 CD163L1 CD244 CD274 CD320 CD40 CD44 CD52 CD53 CD58 CD70 CD72 CD80 CD82 CD83 CD86 CD96 CDC20 CDC23 CDC25A CDC25B CDC42 CDC42BPB CDC42EP4 CDC45 CDC50A CDC7 CDCA3 CDCA5 CDCA7 CDCA7L CDCA8 CDCP1 CDK11B CDK2AP1 CDK2AP2 CDK4 CDK5R1 CDK7 CDKN1A CDKN3 CDS2 CDT1 CDV3 CEACAM1 CEACAM19 CEMIP2 CENPE CENPF CENPH CENPM CENPN CENPO CEP55 CEP85 CEPT1 CERS6 CES1 CETP CFD CFLAR CFP CHAC1 CHAF1A CHAF1B CHAMP1 CHAT CHCHD4 CHCHD6 CHCHD7 CHD3 CHD6 CHDH CHEK1 CHI3L2 CHKB CHMP5 CHPT1 CHST11 CHST6 CHTF8 CHTOP CIITA CIRBP CISD1 CISH CKAP4 CKB CKLF CKS1B CKS2 CLASP1 CLDN14 CLEC16A CLEC17A CLIC2 CLIC6 CLIP2 CLIP3 CLP1 CLSPN CMAS CMTM6 CNGB1 CNIH1 CNPY2 CNTNAP3 COG8 COMMD1 COMMD6 COMMD7 COPB2 COPS4 COQ10B CORO1C CORO7 COTL1 COX14 COX4I1 COX5A COX5B COX8A CPNE5 CPTP CPXM1 CR2 CRACR2B CREB3L2 CREB3L3 CREG1 CRELD2 CREM CRIP1 CROCC CRTC2 CRY2 CRYM CSE1L CSF1 CSF1R CSPG4 CT45A1 CTBP2 CTH CTNNAL1 CTNNBIP1 CTNNBL1 CTNND1 CTPS1 CTRB2 CTSB CTSC CTSH CTSZ CTU1 CTXN1 CUL9 CXCL10 CXCL16 CXCR3 CXCR4 CXCR5 CXXC1 CYB5A CYB5R1 CYBB CYFIP2 CYLD CYP1B1 CYP27A1 CYRIB CYS1 CYSRT1 CYSTM1 CYTH1 CYTH3 CYTIP DACT1 DAPP1 DBF4 DBN1 DBNDD1 DBNL DCAF13 DCAF8 DCP1B DCUN1D3 DDAH1 DDB2 DDN DDR1 DDX11 DDX39A DDX51 DDX55 DEK DELE1 DENND1C DENND3 DENND5A DEPDC1 DEPDC7 DEPP1 DESI1 DGKQ DGKZ DGLUCY DHCR24 DHCR7 DHFR DHRS3 DIAPH3 DKC1 DLGAP5 DMD DNAAF5 DNAH17 DNAJB2 DNAJB9 DNAJC10 DNAJC3 DNAJC7 DNAJC9 DNLZ DOCK2 DOCK6 DOCK7 DPEP3 DPH2 DPM3 DPP3 DPP7 DPYSL4 DRAM1 DRAM2 DRP2 DSE DSTN DTL DTX2 DTYMK DUSP10 DUSP11 DUSP14 DUSP2 DUSP4 DUT DYTN DZANK1 E2F1 E2F2 E2F6 E2F7 EBI3 EBNA1BP2 EBP ECE2 ECHDC2 EDA2R EDC4 EDN1 EEF1E1 EEF2KMT EEIG1 EFHD2 EFNA4 EFNB1 EFR3B EGR2 EHD1 EI24 EIF1AX EIF1B EIF2AK4 EIF2S2 EIF3A EIF3C EIF4A2 EIF4A3 EIF4EBP1 EIF4EBP2 EIF4ENIF1 EIF5B ELF3 ELFN1 ELMO2 ELMOD3 ELOA EMB EMC9 EMG1 EMID1 EMILIN1 EMX1 ENOSF1 EOLA2 EPDR1 EPHX2 EPHX3 EPRS1 ERCC2 ERICH4 ERO1A ERP29 ESCO2 ESPL1 ESPNL ETHE1 EVI2A EVI5L EVL EVPLL EVX1 EXO1 EXOC7 EXOSC2 EXOSC4 EXOSC7 EXOSC8 EZH2 EZR F11R F13A1 F8 FAAP20 FABP5 FADS1 FADS2 FAM107B FAM120A FAM149A FAM156A FAM20C FAM216A FAM221A FAM222B FAM241A FAM43A FAM78B FAM86B2 FAM89A FANCA FANCG FANCI FAS FBL FBLN5 FBRS FBRSL1 FBXO22 FBXO5 FBXW7 FCGRT FCMR FCRL4 FCRLA FDPS FDXR FEN1 FEZ1 FGD3 FGFR1 FGR FH FIRRM FJX1 FKBP11 FKBP2 FKBP4 FLNA FLOT2 FMNL3 FMR1 FN3KRP FNDC9 FOSL1 FOXB1 FOXH1 FOXI2 FOXM1 FRG1 FRMD4A FRMD8 FSCN1 FSTL3 FTH1 FTHL17 FTL FUCA1 FUCA2 FXN FXR1 FXYD2 FYTTD1 FZD6 FZD9 GAA GABARAPL2 GADD45A GAK GALNT1 GALNT14 GALR3 GAMT GANAB GAR1 GART GBE1 GBP1 GBP2 GBP3 GBP4 GBP5 GCGR GCH1 GCSAM GDA GDF15 GDI1 GDPD5 GEMIN4 GEMIN5 GGCT GGH GGT1 GGTLC1 GGTLC2 GH2 GHRL GID8 GIMAP1 GIMAP5 GIMAP6 GINS1 GINS2 GINS3 GINS4 GIPC1 GJB4 GK GLDC GLMP GLRX5 GLUL GM2A GMIP GMNN GMPPB GMPS GNA15 GNAZ GNB1L GNG7 GNL3 GNS GON4L GP9 GPAT2 GPATCH11 GPBP1L1 GPC4 GPER1 GPHN GPKOW GPR132 GPR137B GPR146 GPR15LG GPR161 GPR179 GPR18 GPR183 GPR25 GPR65 GPR68 GPRC5C GPSM1 GPX1 GRHPR GRIN2A GRINA GRK5 GRM8 GRN GSKIP GSN GSPT1 GSTP1 GSX1 GTF2F2 GTF2H5 GTF3A GTF3C2 GTSE1 GTSF1 GUSB GYPA GZMM H1-1 H1-10 H1-2 H1-3 H1-4 H1-5 H2AC11 H2AC12 H2AC13 H2AC14 H2AC15 H2AC16 H2AC17 H2AC19 H2AC20 H2AC21 H2AC4 H2AC6 H2AC7 H2AC8 H2AJ H2AX H2AZ1 H2AZ2 H2BC11 H2BC12 H2BC13 H2BC14 H2BC15 H2BC17 H2BC18 H2BC3 H2BC5 H2BC9 H3-3A H3C10 H3C11 H3C12 H3C13 H3C15 H3C2 H3C4 H3C6 H3C7 H3C8 H4C1 H4C11 H4C12 H4C13 H4C15 H4C2 H4C3 H4C4 H4C5 H4C6 H4C8 H4C9 HACD3 HACL2 HADH HADHB HAGH HAMP HARS1 HCAR3 HCLS1 HCRTR1 HCST HDAC2 HDAC7 HDGF HDGFL1 HDIP1 HEATR1 HECTD3 HELLS HELZ2 HENMT1 HEXA HEXD HEY1 HGS HIGD1A HINT1 HIRA HIRIP3 HIVEP1 HLA-DMA HLA-DOA HLA-DOB HLA-DPA1 HLA-DPB1 HLA-DQA1 HLA-DQA2 HLA-DQB1 HLA-DQB2 HLA-DRA HLA-DRB1 HLA-DRB3 HLA-DRB4 HLA-DRB5 HM13 HMBS HMGA1 HMGA2 HMGB1 HMGB2 HMGN1 HMGN2 HMOX1 HMSD HMX1 HNRNPA2B1 HNRNPA3 HNRNPAB HNRNPC HNRNPD HNRNPF HNRNPH3 HNRNPR HOXC4 HPDL HPRT1 HS3ST1 HSD17B8 HSP90AA1 HSP90B1 HSPA5 HSPB1 HSPD1 HSPE1 HSPG2 HUWE1 IARS1 ICAM1 ICAM3 ID2 IDH2 IDS IER2 IER3 IER5 IFI27 IFI30 IFI35 IFI44 IFI44L IFI6 IFIH1 IFIT1 IFIT2 IFIT3 IFITM1 IFRD2 IGBP1 IGFBP2 IGFLR1 IGLL1 IGLL5 IGSF9 IKBKB IKZF1 IL10RA IL12RB1 IL15 IL15RA IL16 IL17RB IL1B IL21R IL23A IL2RG IL3RA IL40 IL4I1 IL4R ILF2 ILF3 IMPA2 IMPDH1 INAVA INF2 ING2 INKA2 INPP5D INTS6 IQCJ-SCHIP1 IQSEC1 IRAG2 IRAK2 IRF1 IRF5 IRF7 IRF8 ISCU ISYNA1 ITGA4 ITGA9 ITGAM ITGAX ITGB2 ITGB5 ITIH4 ITM2B ITM2C ITPKC ITPR2 ITPRIPL1 JADE1 JADE2 JAK1 JAK2 JAK3 JAML JCHAIN JDP2 JOSD1 JPH4 JTB JUN JUP KCNJ12 KCNJ18 KCNK5 KCNN4 KCNQ2 KCP KCTD12 KDELR2 KDM2B KDM4A KDM4C KDM8 KEAP1 KHSRP KIAA2013 KIF11 KIF14 KIF15 KIF22 KIF23 KIF26B KIF2C KIF3A KIF3B KIFC1 KLC2 KLF12 KLF16 KLK1 KLRG2 KMO KNL1 KNOP1 KNSTRN KNTC1 KRABD3 KREMEN2 KRT17 KRT3 KRT7 KRTAP1-3 KRTAP10-10 KRTAP19-2 KRTAP19-5 KRTAP2-4 KRTAP4-11 KRTAP5-4 LACTB LAD1 LAG3 LAGE3 LAMP1 LAMP2 LAMP3 LANCL3 LAPTM5 LARP1 LARS1 LASP1 LBR LCE1A LCE1C LCK LCP2 LDHA LEF1 LENG8 LGALS1 LGALS3 LGALS9C LGR4 LIME1 LIMS2 LIPA LLGL2 LMAN1L LMNA LMNB1 LMO3 LMO7 LOXL3 LPCAT3 LPGAT1 LPIN1 LPIN3 LPXN LRFN4 LRP6 LRR1 LRRC2 LRRC20 LRRC24 LRRC47 LRRC59 LRRC75B LRRD1 LRRFIP2 LSM2 LSM4 LSP1 LST1 LTA LTB LTBP4 LUC7L LY6K LY75 LY86 LY9 LY96 LYPLA1 LYPLA2 LYPLAL1 LYRM9 LYSMD2 LZTS1 MAB21L2 MACO1 MACROH2A1 MAD1L1 MAD2L1 MAGEA6 MAGOHB MAGT1 MALSU1 MAMDC4 MANF MAP1S MAP2K2 MAP2K3 MAP2K6 MAP3K11 MAP3K4 MAP3K5 MAPK13 MARK2 MARK3 MARK4 MAST3 MAT2A MCM10 MCM2 MCM3 MCM4 MCM5 MCM6 MCM7 MCM8 MCMBP MCRIP1 MCRS1 MCUB MCUR1 MDM2 MED19 MED25 MED30 MED4 MEF2D MEI1 MELK MEX3A MEX3C MFNG MGAT1 MGMT MGRN1 MGST1 MIA MIA3 MICAL1 MICALL2 MICOS10 MICOS10-NBL1 MIEF1 MIF MIIP MINDY1 MIS12 MIS18A MKI67 MKNK2 MLF2 MLH1 MOB3B MOCS2 MOCS3 MOXD1 MPC1 MREG MRFAP1 MRNIP MRPL17 MRPL27 MRPL37 MRPL43 MRPS15 MRPS18B MRPS31 MRPS34 MRPS5 MRTO4 MSH6 MSL3 MSTO1 MT1H MT1X MTA1 MTA2 MTCH1 MTDH MTERF4 MTFP1 MTHFD1 MTHFD1L MTMR14 MTMR2 MTMR4 MUC6 MUL1 MVP MX1 MX2 MXD1 MXD3 MXD4 MYBL2 MYC MYDGF MYH10 MYL5 MYMK MYO19 MYO1G MYO6 MYRF MZB1 MZT1 NAA38 NAA50 NADSYN1 NAGK NAMPT NANS NARS1 NASP NAXD NBEAL1 NBEAL2 NCAPD2 NCAPD3 NCAPG2 NCAPH2 NCCRP1 NCF1 NCF2 NCKAP5L NCOA1 NCOA7 NCR3 NCSTN NDC1 NDC80 NDE1 NDUFA2 NDUFA5 NDUFAB1 NDUFB11 NDUFB8 NDUFS1 NDUFS4 NECAP2 NEIL1 NEK2 NEK6 NELFCD NENF NET1 NEU1 NEURL1 NFATC1 NFE2L3 NFIC NFKB2 NFKBIA NFKBIL1 NFX1 NIBAN1 NIF3L1 NINJ1 NIP7 NIT2 NLRP7 NME3 NME8 NMRAL1 NOL4 NOLC1 NOP16 NOP53 NOP56 NOPCHAP1 NOTCH1 NOTCH2 NPC2 NPHS2 NPLOC4 NPNT NPTN NR2F6 NR4A3 NRM NSD2 NSF NT5C3A NT5DC2 NT5E NTMT1 NTN1 NTPCR NTRK2 NUCB2 NUCLEOLIN NUDCD2 NUDT16L1 NUDT4 NUF2 NUMB NUP155 NUP205 NUP37 NUP43 NUP85 NUP88 NUS1 NUSAP1 NUTM2D NUTM2G NXT1 OARD1 OAS3 OASL OAT OCIAD2 ODC1 OFD1 OGDHL OGFR OIP5 OLA1 OPTN OR11A1 OR2H1 OR2M7 OR5V1 ORAI3 OS9 OSBPL6 OSCAR OSTF1 OTP OTUD1 OTUD5 OXER1 P3H2 P4HB PA2G4 PABPC3 PAFAH1B1 PAICS PAK1 PALD1 PAOX PAPLN PARP1 PARP10 PARP2 PARP9 PAX4 PAXIP1 PBK PC PCDHGA2 PCED1A PCK2 PCLAF PCMT1 PCNA PCNX1 PCNX2 PCP2 PCP4L1 PCSK4 PCTP PDAP1 PDCD1 PDCD6IP PDCL PDE4B PDIA3 PDIA4 PDIA5 PDIA6 PDLIM1 PDLIM2 PDLIM5 PDXK PEA15 PEG10 PEX16 PFAS PFDN5 PGF PGM1 PGM3 PGP PGRMC1 PHF13 PHF19 PHF21B PHF8 PHGDH PHLDA2 PHLDA3 PHLDB3 PHPT1 PHRF1 PIDD1 PIEZO1 PIEZO2 PIGT PIGX PIK3C2B PIK3CD PIM2 PIM3 PIP4K2B PIR PITPNA PITX1 PKMYT1 PKP4 PLA1A PLA2G15 PLAAT3 PLAAT4 PLAAT5 PLAC8 PLAG1 PLD2 PLEK PLEKHG5 PLEKHM1 PLEKHM2 PLEKHO2 PLIN2 PLK2 PLK3 PLOD2 PLP2 PLSCR1 PLXNB2 PM20D2 PMAIP1 PMF1 PML PNOC PNP PNPT1 PNRC1 POC1A POGLUT3 POGZ POLD1 POLD2 POLD3 POLD4 POLE2 POLE3 POLH POLL POLQ POLR1A POLR1D POLR1E POLR1G POLR1H POLR2A POLR3GL POLR3K POM121L12 POMGNT1 POP7 POR PORCN POT1 POTEE POU3F1 PPA1 PPAN-P2RY11 PPARD PPARGC1B PPFIBP1 PPIA PPIB PPM1D PPM1F PPP1R13B PPP1R14B PPP1R15A PPP1R16B PPP1R27 PPP1R9B PPP4C PPP4R2 PPP4R3A PPP6R1 PPRC1 PRAG1 PRB1 PRB3 PRC1 PRDM1 PRDM2 PRDX1 PRDX4 PRDX6 PRIM1 PRKAB1 PRKCB PRKCD PRKCZ PRKD2 PRKX PRM2 PRMT1 PRMT7 PROCR PRPF18 PRPF19 PRPF4 PRPF6 PRPS1 PRRT3 PRRX1 PRSS36 PSAT1 PSD PSD4 PSEN2 PSIP1 PSMA5 PSMB2 PSMC1 PSMC5 PSMD2 PSMG1 PSTPIP2 PTAFR PTBP3 PTDSS1 PTGIR PTMA PTP4A1 PTP4A3 PTPN11 PTPN14 PTPRC PTPRS PTPRU PTRH2 PTRHD1 PUS1 PUSL1 PXMP2 PXN PYCR1 PYDC1 PYGL QPRT QSOX1 R3HDM4 RAB11FIP3 RAB21 RAB29 RAB38 RAB8B RAB9A RABGGTA RABL2A RABL6 RAC1 RAC2 RAD51 RAD51C RAD54L RAD9A RALBP1 RALGDS RAN RANBP1 RAPH1 RARA RASAL3 RASD1 RASGRP3 RASGRP4 RASSF1 RASSF2 RASSF4 RB1 RBBP7 RBBP8 RBCK1 RBKS RBM20 RBM47 RBM5 RBMX RCCD1 RCL1 RDM1 REC8 RECQL4 RECQL5 REEP6 RELB RELT REP15 RESF1 REXO1 RFC1 RFC2 RFC3 RFC4 RFC5 RFFL RFTN1 RFX2 RFX5 RGPD5 RGS1 RGS14 RGS16 RGS19 RGS2 RGS20 RGS3 RHBDF2 RHEBL1 RHOC RHOF RHOG RHOQ RHOV RHPN1 RHPN2 RIGI RIMS3 RIN3 RINL RIOK3 RIPK2 RIPOR1 RMI2 RNASEH2A RNASEH2B RNASEH2C RNASEL RNASET2 RND3 RNF126 RNF19B RNF26 RNF5 RNF7 ROCK2 ROMO1 RPA4 RPF2 RPL17 RPL21 RPL22 RPL23 RPL3 RPL35 RPL39 RPL3L RPL5 RPN2 RPP25L RPS13 RPS15A RPS19 RPS25 RPS27 RPS27L RPS29 RPS3A RPS5 RPS6KA1 RPS6KA3 RPS6KB1 RPS6KB2 RPS7 RPS9 RPSA RRAD RRAGD RRAS2 RRM1 RRM2 RRM2B RSPO3 RSU1 RTEL1 RTF2 RTKN RTN3 RTP4 RUBCN RUFY1 RUNX3 RUVBL2 RWDD1 RXRA S100A11 S100A13 S100A5 S100A8 S1PR2 S1PR4 SAC3D1 SAMD10 SAP30 SAPCD2 SAT1 SAT2 SBF1 SCAMP3 SCARB1 SCARB2 SCARF1 SCARF2 SCD SCD5 SCGB1A1 SCHIP1 SCIMP SCN3A SCP2 SCRIB SCYL2 SDF2L1 SDSL SEC13 SEC14L4 SEC24D SEC61B SEC63 SELENOI SELENOM SELENOP SELENOW SEMA4C SERF1A SERHL2 SERP1 SERPINB1 SERPINB9 SERPIND1 SERTAD1 SESN1 SESN2 SET SF3A1 SF3A2 SF3A3 SF3B5 SFI1 SFT2D1 SGK1 SGPP1 SGPP2 SH2D5 SH3BGRL3 SH3GLB1 SH3TC1 SHARPIN SHCBP1 SHISA4 SHISA5 SHISA8 SHMT2 SIDT2 SIGLEC14 SIGMAR1 SIRAL2 SIRT5 SIVA1 SKAP1 SKAP2 SLAIN1 SLAMF1 SLBP SLC10A3 SLC12A4 SLC17A9 SLC19A1 SLC1A5 SLC25A36 SLC25A44 SLC25A45 SLC25A6 SLC27A1 SLC27A5 SLC29A1 SLC2A4RG SLC2A5 SLC2A6 SLC35B1 SLC35F3 SLC37A2 SLC38A1 SLC38A5 SLC38A6 SLC39A13 SLC39A14 SLC39A7 SLC3A2 SLC41A3 SLC45A4 SLC66A3 SLC67A1 SLC6A6 SLC6A9 SLC75A1 SLC7A11 SLC7A5 SLC8B1 SLC9A4 SLC9A9 SLF1 SLFN12 SLX1A SLX9 SMARCAL1 SMARCB1 SMARCE1 SMC1A SMC2 SMC3 SMC4 SMCHD1 SMG5 SMIM3 SMNDC1 SMTN SNAPC4 SNF8 SNN SNRPA SNRPB2 SNRPD1 SNRPF SNRPG SNX10 SNX11 SNX14 SNX15 SNX2 SNX20 SNX22 SNX29 SNX6 SNX8 SOCS1 SOCS2 SOCS3 SOD2 SORD SORL1 SOX9 SP100 SP110 SP140 SPACA3 SPAG5 SPATA18 SPATA2L SPATA7 SPC25 SPCS1 SPCS3 SPECC1 SPEN SPIB SPPL2A SPR SPRY2 SPSB1 SPTSSA SRA1 SREBF1 SRGN SRP9 SRPK2 SRPRB SRRT SRSF10 SRSF11 SRSF2 SRSF3 SRSF4 SRSF7 SRSF8 SSB SSBP3 SSH1 SSR1 SSR2 SSR3 SSRP1 SSTR2 SSTR3 ST3GAL2 STAC3 STAG3 STAP2 STARD10 STAT2 STAT5A STAT5B STAT6 STEAP1 STIL STING1 STK10 STK11IP STK3 STMN1 STOM STPG3 STRA6 STRADA STRN4 STT3A STX16 STYX STYXL1 SUGCT SURF2 SUV39H2 SYNCRIP SYNGR1 SYNGR2 SYNGR3 SYNJ2BP SYNPO SYTL1 SYVN1 SZRD1 TAAR2 TAB2 TACC1 TACC3 TAF10 TAF15 TAF5L TANK TAP1 TAP2 TAPBP TBC1D10A TBC1D10C TBC1D13 TBC1D4 TBC1D5 TBCD TBL1X TBL1Y TBL2 TBL3 TBXAS1 TC2N TCEA1 TCF12 TCF15 TCF7 TCOF1 TCP11L1 TCTN3 TDRD7 TEAD4 TECR TEDC2 TEF TEN1 TESC TESK2 TESPA1 TEX30 TFAM TFDP1 TFDP2 TFEB TFIP11 TGFB1I1 THBS1 THEM6 THEMIS THEMIS2 THOC3 TIAL1 TIGAR TIMCC TIMELESS TIMM10 TIMM23 TIMM44 TIMP1 TINAG TINAGL1 TIPE2 TK1 TLCD1 TLE4 TLE5 TLR1 TLR9 TM7SF3 TMBIM4 TMBIM6 TMED10 TMED9 TMEM101 TMEM106C TMEM107 TMEM109 TMEM11 TMEM127 TMEM131L TMEM143 TMEM175 TMEM176A TMEM176B TMEM184B TMEM191B TMEM208 TMEM217 TMEM223 TMEM238 TMEM240 TMEM243 TMEM254 TMEM256 TMEM258 TMEM278 TMEM35B TMEM64 TMEM88 TMEM8B TMEM91 TMEM97 TMIGD2 TMSB4X TMT1A TMTC1 TMX4 TNF TNFAIP2 TNFAIP3 TNFAIP8 TNFRSF10B TNFRSF10C TNFRSF10D TNFRSF13C TNFRSF14 TNFRSF21 TNFRSF4 TNFSF13B TNFSF4 TNFSF9 TNIP2 TNIP3 TNK1 TNPO1 TNRC6C TNXB TOB1 TOE1 TOLLIP TOM1 TOMM40 TOMM5 TOPBP1 TOR3A TOX2 TP53I3 TP53INP1 TPM2 TPMT TPR TPRN TPST1 TPTE2 TPX2 TRAF1 TRAF3IP3 TRAF4 TRAFD1 TRAIP TRAM1 TRAPPC12 TRAPPC14 TRAPPC6A TRDMT1 TRIAP1 TRIM22 TRIM27 TRIM47 TRIM68 TRIP12 TRIP13 TRIP4 TRMT1L TRMT5 TRO TROAP TRPV2 TSC22D3 TSEN54 TSFM TSLIG3C TSPAN10 TSPAN33 TSPOAP1 TSPYL1 TSPYL5 TSSC4 TST TTC31 TTLL12 TTPAL TTYH1 TUBA1A TUBA1B TUBA1C TUBA3C TUBA4A TUBA8 TUBB2A TUBB6 TWF2 TXLNG TXNDC5 TXNIP TYMS TYROBP U2AF1 U2AF2 UBA2 UBALD2 UBC UBD UBE2E2 UBE2L3 UBE2L6 UBE2T UBE2Z UBL3 UBL4A UBL5 UBLCP1 UBQLN2 UBTD1 UBXN1 UCHL1 UCHL5 UCK2 UCP3 UGT2B10 UGT2B11 UGT2B15 UHRF1 UMPS UNC119 UNC13C UNC45A UNCX UNG UQCC2 UQCC3 UQCRC2 UROD USB1 USP1 USP39 USP4 UTF1 UTRN UTS2R UXS1 VAMP5 VAMP7 VASP VAV2 VCL VEGFA VEGFB VIL1 VKORC1L1 VMA22 VPS16 VPS18 VPS25 VPS26C VRK2 VWA7 WASF1 WASHC2C WBP1 WDFY4 WDR1 WDR12 WDR54 WDR55 WDR62 WDR81 WDR82 WDR90 WDR91 WFDC2 WHAMM WIPF2 WIPI1 WNT10A XAF1 XKR8 XKR9 XPC XPO7 XPOT XRCC1 XRCC3 XRCC6 YDJC YIPF1 YME1L1 YPEL5 YWHAQ ZBED1 ZBED2 ZBED3 ZBTB24 ZC3H12A ZC3H14 ZC3H7A ZC3H7B ZC3HAV1L ZCCHC14 ZCCHC17 ZER1 ZFAND1 ZFAND5 ZFHX2 ZFP36L1 ZFP36L2 ZFP90 ZMAT3 ZMIZ2 ZNF22 ZNF24 ZNF277 ZNF37A ZNF385A ZNF428 ZNF433 ZNF444 ZNF446 ZNF469 ZNF496 ZNF552 ZNF571 ZNF658 ZNF672 ZNF695 ZNF79 ZNFX1 ZNG1E ZWINT ZYX
Column: pone.0160791.s002.xlsx-spline-4060-200_1_Gy
Caption: lists of differentially expressed genes obtained with the two methods are shown in supplementary **S1 Table**  Lists of differentially expressed genes.Table includes differentially expressed genes identified by spline regression and BETR methods. Additionally, a list of overlapping differentially expressed genes between both methods is included.(XLSX)  Click here for additional data file

Genes (7): BBC3 FDXR H4C3 PCNA PHLDA3 SCARF2 VWCE
Column: pone.0160791.s002.xlsx-spline-20037-200_1_Gy

Genes (911): A1BG ABAT ABCA12 ABCA6 ABCG1 ABHD8 ABITRAM ACBD6 ACHE ACTA2 ACTR2 ACTR5 ACYP1 ADA ADAM8 ADAT3 ADIRF ADPRH AEN AHRR AKAP7 ALCAM ALG13 AMD1 AMPD3 ANKRA2 ANKRD13D ANKRD37 ANO10 ANP32B ANP32E ANXA5 AP1B1 APLP2 APOBEC3C APOBEC3F APOBEC3H ARHGAP25 ARID3A ARID5B ARL6IP4 ARL6IP5 ARMH3 ARNT ARPP19 ARSA ARSD ASB2 ASNS ASXL2 ATAD2 ATF3 ATOSB ATP6V1B2 ATP7A AVL9 BAIAP2L1 BASP1 BAZ1B BBC3 BCAS1 BCKDHB BCL2A1 BCLAF1 BFSP2 BIK BIRC3 BLOC1S2 BLVRA BMP2K BRI3 BTG1 BTG2 BUB1B C1R C5orf15 C5orf63 C9orf78 CABYR CACFD1 CACNA1C CACYBP CALHM2 CAMP CANX CAPS CASP10 CASP4 CASP5 CAST CASTOR1 CAVIN1 CBLN3 CBX1 CCDC88B CCDC90B CCDC92 CCL16 CCL4 CCNA2 CCND2 CCNE1 CCNE2 CCNI2 CCR7 CCS CD274 CD28 CD44 CD53 CD58 CD69 CD83 CDC25B CDC42BPB CDC42EP4 CDC45 CDC50A CDC7 CDCA3 CDCA5 CDCA7 CDCA7L CDCP1 CDK4 CDK7 CDKN1A CDS2 CDT1 CEMIP2 CENPM CEP55 CES1 CFLAR CHAF1A CHAF1B CHCHD7 CHEK1 CHFR CHMP7 CHPT1 CHST6 CIITA CISH CLDN14 CLIP1 CLSPN CMAS CMTM6 COG8 COMMD1 CORO1C COX5A CRACR2B CREM CRIP1 CRY2 CRYM CSNK1G1 CT45A1 CTNNAL1 CTNNBIP1 CTNND1 CTSB CTSC CTSH CTSZ CUL9 CXCL16 CXCR5 CXXC4 CYB561D1 CYB5R1 CYLD CYSRT1 CYTH1 CYTH3 DACT1 DCP1B DCUN1D3 DDB2 DDR1 DDX55 DEK DENND6B DEPDC7 DEPP1 DGKZ DHRS3 DIAPH3 DLG4 DLGAP3 DMD DNAJB2 DNAJC10 DNAJC18 DPM3 DRAM1 DRAM2 DSE DTL DTX2 DUSP11 DUT DYNLT3 DZANK1 E2F1 E2F2 E2F8 EBP EDA2R EDN1 EFHD2 EFNB1 EGR2 EI24 EIF3A EIF4A3 EIF4EBP1 EIF4ENIF1 EIF5B ELF3 ELMOD3 ELOA ELOVL5 EMX1 ENOSF1 EPS8L2 ERO1A ESPL1 ESPNL ETHE1 EVI2A EVPLL EXO1 EXOC7 EXOSC2 F11R F2RL3 FAM120A FAM156A FAM222B FAM241A FAM78B FANCG FANCI FAS FBRS FBXO22 FBXO4 FBXO5 FBXW7 FCMR FCRLA FDXR FEN1 FEZ1 FKBP11 FMR1 FOSL1 FOXI2 FOXM1 FRMD8 FTH1 FUCA1 FYTTD1 GAA GABARAPL2 GADD45A GANAB GAR1 GCGR GCH1 GCK GCNA GCSAM GDF15 GDI1 GEMIN5 GGH GGT1 GGTLC1 GIMAP5 GIN1 GINS1 GINS2 GIPC1 GLMP GM2A GMIP GMNN GNS GPBP1L1 GPHN GPR132 GPR15LG GPR183 GPR65 GPR68 GPRC5C GPX1 GRN GSN H1-10 H1-2 H1-3 H1-4 H1-5 H2AC11 H2AC12 H2AC13 H2AC14 H2AC15 H2AC16 H2AC17 H2AC20 H2AC21 H2AC4 H2AC6 H2AC7 H2AC8 H2AZ1 H2BC11 H2BC12 H2BC13 H2BC14 H2BC17 H2BC18 H2BC3 H2BC5 H2BC9 H3-3A H3C10 H3C11 H3C12 H3C13 H3C15 H3C2 H3C4 H3C6 H3C7 H3C8 H4C1 H4C11 H4C12 H4C13 H4C15 H4C2 H4C3 H4C4 H4C5 H4C6 H4C8 H4C9 HCAR3 HCLS1 HELZ2 HEY1 HGS HIGD1A HIRA HIRIP3 HLA-DOA HLA-DQA2 HLA-DQB1 HMGA1 HMGB1 HMGN2 HMSD HNRNPA2B1 HNRNPA3 HNRNPAB HNRNPD HNRNPR HPDL HPRT1 IARS1 ICAM1 ID2 IER3 IER5 IFI27 IFI30 IFI6 IFIH1 IFIT1 IFIT2 IFIT3 IFT38 IFT88 IGBP1 IGFLR1 IGLL1 IGLL5 IGSF9 IL1B IL21R IL23A IL3RA IL40 IL4I1 IL4R IL7 IMPA2 INKA2 INTS2 INTS6 IRAG2 IRAK2 IRF5 IRF8 ISCU ITGA4 ITGA9 ITGAM ITGAX ITIH4 ITM2B ITPKC ITPR2 ITPRIPL1 JADE2 JAK2 JAK3 JUN JUND KCNC3 KDM2B KDM4A KHSRP KIF11 KIF15 KIF22 KIF2C KIFC1 KLC2 KLHL5 KLK1 KLRG2 KRABD3 KREMEN2 KRT17 KRT3 KRTAP19-2 KYAT1 LACTB LAMP3 LASP1 LCK LGALS1 LGALS9C LMNA LMO7 LPGAT1 LPXN LRRC24 LRRC59 LRRFIP2 LSM4 LST1 LTA LTBP4 LY6K LY86 LY96 LYPLA2 LYRM1 LYSMD2 MACO1 MAD1L1 MAGEA6 MAMDC4 MAP2K2 MAP2K3 MARK3 MCM10 MCM3 MCM4 MCM5 MCM6 MCM7 MCM8 MDM2 MED30 MELK MGRN1 MICALL2 MIEF1 MIS12 MIS18A MKI67 MKNK2 MLF2 MOXD1 MREG MRPL43 MRTO4 MSH6 MSRA MTA1 MTFP1 MTHFD1 MTMR2 MVP MXD3 MYH3 MYO19 MZB1 NADSYN1 NASP NBEAL1 NCALD NCAPD3 NCF2 NCOA7 NCR3 NDE1 NDUFS1 NEK6 NEU1 NEURL1 NFE2L3 NFKBIA NFKBIL1 NINJ1 NLRP7 NOLC1 NOP16 NOP56 NOTCH1 NPR2 NPTN NR2F6 NSD2 NSF NT5DC2 NT5E NTN1 NTPCR NUCLEOLIN NUDT4 NUMB NUS1 NUTM2G OASL ODC1 OGDHL OR11A1 OR2M7 ORAI3 OSTF1 OTP P4HB PAICS PAK1 PAPLN PARP1 PARP10 PARP4 PCNA PCNX1 PCP2 PDAP1 PDIA3 PDLIM1 PEG10 PEX19 PFDN5 PGBD2 PGF PGM3 PGRMC1 PHF19 PHGDH PHLDA3 PHLDB3 PHPT1 PIDD1 PIEZO1 PIEZO2 PIGT PITPNA PKMYT1 PLA1A PLA2G15 PLAAT4 PLD2 PLEK PLEKHM1 PLEKHM2 PLEKHO2 PLIN2 PLK2 PLK3 PLP2 PLXNB2 PM20D2 PMAIP1 PML POLD2 POLD3 POLD4 POLH POLL POLR1G POMGNT1 POMZP3 PORCN POU3F1 PPAN-P2RY11 PPIB PPM1D PPM1M PPP1R15A PPP1R2 PPP1R27 PPP4R3A PPRC1 PRAG1 PRB1 PRC1 PRDM1 PRDX6 PREP PRIM1 PRKAB1 PRKCZ PRKX PROCR PRPF6 PRRT3 PRSS36 PSMC5 PSTPIP2 PTDSS1 PTMA PTPN11 PTPRS PUSL1 PXN PYCR1 PYDC1 QSOX1 RAB29 RAB3D RAB8B RABL6 RAD54L RAD9A RARA RASGRP4 RASSF1 RASSF2 RASSF4 RBM5 RECQL4 RELB RELT RESF1 RFC4 RFFL RFTN1 RFX5 RFX7 RGS1 RGS16 RGS3 RHOC RHOF RHPN2 RIGI RILP RINL RIOK2 RMI2 RNASEL RNF5 RPN2 RPS15A RPS19 RPS27L RPS29 RPS3A RPS6KA1 RRAD RRM2 RRM2B RSU1 RUNX3 RXRA S100A11 SAP30 SAPCD2 SAT1 SBF1 SCD SCD5 SCIMP SCN3A SDSL SELENOW SERF1A SERPINB9 SERPIND1 SERTAD1 SESN1 SESN2 SET SGK1 SGPP1 SGPP2 SHISA4 SHMT2 SIDT2 SIGMAR1 SIRT5 SLAMF1 SLBP SLC10A3 SLC12A4 SLC17A9 SLC19A1 SLC27A1 SLC29A1 SLC2A6 SLC30A1 SLC31A2 SLC35F3 SLC37A2 SLC38A5 SLC3A2 SLC67A1 SLC7A5 SLC8B1 SLC9A9 SLFN12 SMARCB1 SMC2 SMC3 SMC4 SMIM3 SNN SNRPD1 SNX10 SNX15 SNX29 SNX7 SOCS1 SOCS2 SORD SORL1 SP100 SPATA18 SPATA2L SPATA33 SPATA7 SPCS1 SPECC1 SPR SRA1 SREBF1 SRGN SRPK2 SRSF10 SRSF11 SRSF3 SSTR2 ST3GAL2 STAC3 STAT6 STC2 STIL STING1 STK10 STK3 STMN1 STOM STXBP3 STYX SUGCT SYNGR1 SYNGR2 SYNGR3 SYNJ2BP SYNPO SYTL1 TACC3 TANK TAP1 TBC1D10C TBC1D13 TBC1D4 TBC1D5 TBXAS1 TCAIM TCF15 TCF7 TCTN3 TEDC2 TEN1 TESK2 TFAM TFDP2 TFEB THOC3 TIGAR TIMM44 TIMP1 TIPE2 TK1 TLR1 TLR9 TM7SF3 TMED10 TMEM101 TMEM107 TMEM127 TMEM18 TMEM191B TMEM217 TMEM223 TMEM35B TMEM64 TMEM68 TMEM91 TMEM97 TMIGD2 TNF TNFAIP2 TNFAIP3 TNFAIP8 TNFRSF10B TNFRSF10C TNFRSF10D TNFRSF14 TNFRSF4 TNFSF13B TNFSF4 TNFSF9 TNIP3 TOB1 TOE1 TOLLIP TONSL TOR3A TP53I3 TP53INP1 TPRN TPX2 TRAF1 TRAF4 TRAFD1 TRAPPC12 TRAPPC6A TRIAP1 TRIM22 TRIP4 TRMT5 TRO TRPV2 TSEN54 TTLL12 TTYH1 TUBB2A TXLNG TXNDC5 TXNIP TYROBP U2AF2 UBALD2 UBD UBL4A UGT2B10 UHRF1 UNG UQCC2 UQCC3 USB1 UTRN VAMP5 VAV2 WASHC2C WDFY4 WDR81 WDR91 WHAMM XKR8 XPC XRCC3 YPEL5 YWHAQ ZBED1 ZBTB24 ZC3H7A ZC3HAV1L ZER1 ZFP36L1 ZFP36L2 ZFP90 ZFYVE1 ZMAT3 ZMIZ2 ZNF277 ZNF428 ZNF444 ZNF486 ZNF672 ZNF697 ZNF786 ZNF79 ZWINT
Column: pone.0160791.s002.xlsx-BETR-4060-200_1_Gy

Genes (12): BBC3 DDB2 F2R FDXR IER5 PHLDA3 PLK2 PLK3 PLXNB2 PPM1D RRAD VWCE
Column: pone.0160791.s002.xlsx-BETR-20037-200_1_Gy

Genes (1239): A4GALT AAK1 ABCA12 ABCA7 ABCD3 ABCF1 ABHD4 ABI3 ACAD10 ACADVL ACAP3 ACBD6 ACER2 ACKR1 ACOX1 ACTA2 ACTL6A ACTN4 ACTR3 ACTR6 ADAMTS13 ADIPOR1 ADISSP ADRB2 AEN AGAP3 AGPS AGRN AHDC1 AIMP2 AKAP1 AKIP1 ALG3 ALKBH5 ALS2 AMD1 AMZ2 ANAPC1 ANAPC15 ANAPC4 ANKLE2 ANKRA2 ANKRD16 ANKRD39 ANKRD65 ANLN ANP32A ANP32E ANXA7 AP1M1 AP4B1 AP4S1 APAF1 APBB1IP APBB3 APOBEC3C APOBEC3F APOE APTX ARAP1 ARHGAP11A ARHGAP11B ARHGAP45 ARHGDIA ARK2N ARL13B ARL6IP6 ARPC5 ARPP19 ARSB ASCC1 ASCC3 ASF1B ASPA ATF3 ATF4 ATG14 ATG16L2 ATG4B ATG4D ATP13A3 ATP1A1 ATP1A4 ATP5F1B ATP6AP1 ATP6AP2 ATP6V1C2 AVPI1 BAG2 BATF BAX BBC3 BCCIP BCL2L1 BCL2L13 BCLAF1 BDH1 BHLHE23 BHLHE40 BIRC5 BLCAP BLOC1S2 BNIP3L BRCC3 BRIX1 BRK1 BSCL2 BSDC1 BTBD10 BTF3 BTG1 BTG2 BUB1 BUB3 BUD13 BYSL C11orf24 C16orf54 C1orf52 C2CD3 C8orf58 CA6 CABYR CACNA1C CALCOCO1 CAP1 CARD16 CASP8AP2 CASZ1 CBL CBX2 CBX5 CCDC59 CCDC85B CCDC85C CCDC86 CCDC88C CCDC90B CCDC92 CCM2L CCNB1 CCNF CCNG1 CCNK CCNQ CCNYL1 CCP110 CCR6 CCR7 CCT2 CCT7 CD274 CD70 CD74 CD82 CDC123 CDC16 CDC20 CDC25A CDC42EP4 CDC42EP5 CDC45 CDC50A CDC5L CDCA2 CDCA7 CDCA8 CDK12 CDK2AP1 CDKN1A CDKN1B CDKN2AIP CDKN3 CDV3 CEACAM1 CEBPD CEBPZ CELSR1 CENPA CENPF CENPN CENPU CEP170B CEP55 CEP95 CEP97 CES1 CFAP298 CFD CHAF1A CHCHD4 CHEK1 CHERP CHM CHML CHMP1A CHRD CHRNA10 CHST14 CHST6 CHST7 CHTF8 CIC CISD3 CKS2 CLDN24 CLEC12B CLIC4 CLP1 CLSPN CNST COA4 COA7 COG8 COLGALT1 COPRS COPS7B COQ8A CRACR2A CRKL CSNK1D CSPP1 CSRNP1 CSRNP2 CT47A11 CTAGE1 CTIF CTPS1 CUL9 CUTC CYSRT1 CYSTM1 DAZAP1 DCAF13 DCK DCP1B DCTPP1 DCUN1D2 DCUN1D3 DDB2 DDHD1 DDIT4 DDR1 DDX21 DDX24 DDX28 DDX55 DENND1C DENND2D DENND6A DEPDC1 DEPP1 DGKA DHRS3 DHX15 DHX29 DHX33 DICER1 DKC1 DLG5 DNAH11 DNAJC10 DNAJC19 DNAJC2 DNAJC9 DNPEP DNTTIP2 DPEP3 DPH2 DPM1 DQX1 DRAM1 DRICH1 DROSHA DSCC1 DSE DTYMK DUS3L DUSP14 DUT DUX4 DYNC1H1 E2F1 E2F6 E2F7 EBI3 EBNA1BP2 EBP EDA2R EDN2 EEF1A1 EEF1E1 EEF2 EEF2KMT EFCAB5 EFNB1 EI24 EIF1AX EIF1AY EIF2AK1 EIF3F EIF3J EIF4A1 EIF4B EIF4E EIF4G2 EIF4H EMC4 EMC8 EMC9 EMX1 ENO2 ENTPD1 ENTPD4 ENTR1 EPHX3 EPS8L2 ERICH1 ERP44 ESF1 EWSR1 EXOSC2 EXOSC3 EXOSC8 EXTL3 F11R F2R FADS3 FAM133B FAM171A1 FAM177B FAM53C FAM78A FANCA FAS FASN FASTKD3 FASTKD5 FBXO11 FBXO2 FBXO22 FBXO42 FBXO44 FCAMR FDXR FEZ1 FHIP2B FHL1 FHL2 FIG4 FIP1L1 FJX1 FKRP FNTB FOSL1 FOXJ2 FOXO4 FOXP4 FRMD8 FSAF1 FTSJ1 FUCA1 G2E3 GABARAPL2 GABRP GADD45A GAK GALNT10 GALNT4 GAMT GAR1 GAS2L3 GBP2 GBP3 GCH1 GDF15 GEMIN4 GFOD1 GIMAP6 GINS2 GLRX5 GLS2 GM2A GMEB1 GMFG GNA15 GNB1 GNB2 GNL3 GNPAT GNS GOLGA6A GOLGA8A GON4L GP1BB GPAT4 GPD1 GPR108 GPR137 GPR25 GPRASP3 GPSM2 GRIN2C GRN GRPEL1 GRWD1 GSK3B GSS GTF2F1 GTPBP4 GTPBP6 H1-3 H1-4 H1-5 H2AC11 H2AC12 H2AC13 H2AC14 H2AC15 H2AC17 H2AC20 H2AC21 H2AC4 H2AC6 H2AC7 H2AC8 H2AZ1 H3-3A H3C11 H3C15 H3C2 H3C6 H4C13 H4C3 HACD3 HAUS7 HCAR3 HDAC3 HDAC6 HEG1 HES2 HES6 HEXA HEXIM1 HIVEP1 HJURP HMG20B HMGA2 HMGB2 HMGN2 HMMR HMX1 HNRNPAB HNRNPD HNRNPDL HNRNPF HNRNPH1 HNRNPL HNRNPR HPDL HRAS HSDL2 HSP90AA1 HSPA1A HSPA1B HSPH1 IARS1 ICAM3 ID3 IER3 IER5 IFIH1 IFRD1 IFRD2 IFT43 IGBP1 IKBIP IKZF5 IL10RB IL16 IL6ST ILF2 ILF3 ILKAP IMP4 ING3 ING5 INKA2 INSIG1 IP6K1 IPO5 IST1 ITGA4 ITGA9 ITM2A ITPKC ITPR2 JADE2 JPT1 KANK3 KANSL3 KAT5 KCNQ2 KCTD1 KCTD11 KCTD5 KDM4B KDM6B KEAP1 KHDRBS1 KIAA0513 KIAA1671 KIF11 KIF14 KIF20A KIF23 KIF5B KIR3DL2 KLF2 KLHL12 KLHL7 KLK1 KNOP1 KNSTRN KPNA2 KPNA3 KRT17 KRTAP2-4 KRTAP3-3 KRTAP4-3 LAPTM5 LARP1 LAS1L LAT2 LATS2 LBR LBX1 LCAT LCE1C LCE1E LCE3B LCTL LDLRAD4 LETMD1 LHX3 LIF LIG1 LIMD1 LIMK2 LIPA LKAAEAR1 LLPH LPAR2 LPCAT1 LPGAT1 LRP3 LRP8 LRPAP1 LRPPRC LRRC20 LRRC37A3 LRRC59 LSM14B LSM2 LTA4H LTV1 LUC7L LY96 LYAR LYLDT1 LYNX1 MACO1 MAD1L1 MAFK MAGOH MAK16 MAMDC4 MAML1 MANBA MAP1S MAP2K2 MAP7D3 MAPK11 MAPK13 MAPK9 MARK3 MARS2 MAT2A MBD5 MBP MCM10 MCM2 MCM3 MCM4 MCM5 MCM6 MCM7 MCMBP MDFIC MDM2 MED18 MEF2D MEGF8 METAP1D METTL1 METTL16 METTL18 MEX3D MGAT2 MGME1 MGRN1 MIB2 MICAL1 MICALL2 MIDEAS MIGA2 MIS12 MLF2 MOB1B MOCS3 MPV17 MR1 MRE11 MRM2 MRPL10 MRPL19 MRPL49 MRPS17 MRTFA MRTO4 MSANTD2 MSH6 MSTO1 MT1A MTA2 MTDH MTMR12 MVK MYB MYBBP1A MYC MYL12A MYO1A MYO3A NAA50 NACC1 NADSYN1 NARF NASP NBEAL2 NBN NBPF10 NCAPG NCBP3 NCOA5 NDC80 NDE1 NDUFC2 NDUFV3 NEK2 NF2 NFKB1 NFKB2 NFKBIA NFKBID NFKBIL1 NGDN NHP2 NIFK NINJ1 NIPA2 NIT1 NKX2-5 NLRX1 NMNAT1 NOC3L NOL12 NOM1 NOP16 NOP2 NOP56 NOP58 NOPCHAP1 NOTCH1 NPB NPM1 NR2C2AP NRF1 NSD2 NSDHL NSF NT5C NTMT1 NTN1 NTPCR NUCKS1 NUCLEOLIN NUDCD1 NUDCD2 NUDT15 NUDT21 NUF2 NUFIP1 NUP107 NUP153 NUP160 NUP35 NUP50 NUP54 NUTF2 NXT1 OR10A5 OR10G4 OR11A1 OR2H1 OR52N5 ORAI3 OSCP1 OSER1 OSM OTP OTUD6B OTULIN OXA1L OXER1 P4HTM PACRGL PACSIN2 PAK1IP1 PAK2 PANK1 PAPLN PARL PARN PARP14 PAXIP1 PBRM1 PCNA PCNP PCNX2 PCSK1N PDCD5 PDCL3 PDE4C PDIK1L PDPK1 PFKFB4 PFKL PFN4 PGAM1 PGAM5 PGD PGF PHF1 PHF20 PHLDA3 PHLDB3 PHPT1 PHRF1 PI4KA PI4KB PIDD1 PIGM PIGW PIMREG PLAC8 PLEKHA2 PLEKHB1 PLEKHF1 PLEKHG3 PLEKHG5 PLEKHO1 PLK1 PLK2 PLK3 PLK4 PLXNB1 PLXNB2 PMAIP1 PNRC1 PODXL POGZ POLE POLE2 POLE3 POLH POLR1B POLR1G POLR2J POLR3E POLR3F POLR3G POLR3H POLR3K POP7 POT1 POTEM POU2F1 PPAT PPHLN1 PPIF PPIH PPIP5K2 PPM1D PPM1M PPP1R14A PPP1R15B PPP1R16B PPP1R35 PPP1R8 PPP2R2D PPRC1 PRDM2 PRICKLE3 PRIM2 PRKAB1 PRKAB2 PRKCD PRKX PRMT1 PRMT2IP PRMT7 PRODH PRPF38A PRPF8 PRR14 PSD4 PSMD7 PSORS1C1 PSRC1 PTAFR PTBP2 PTBP3 PTMA PTP4A1 PTPN22 PTRH2 PUM3 PUS1 PUS7 PVRIG PWP2 PYCR1 QTRT2 RAB11FIP4 RAB13 RAB1A RAB21 RAB33A RABEPK RACGAP1 RALGAPB RALGDS RAN RANBP1 RANBP10 RANGAP1 RASA3 RASGRP2 RBM14 RBM15 RBM23 RBM27 RBM39 RBM8A RBMXL1 RC3H1 RCBTB1 RCN2 REEP2 REEP5 RETSAT REV3L RFC2 RFNG RFX7 RGL4 RGS16 RGS19 RHOBTB2 RHOC RHOF RIC1 RIMKLB RIN1 RINL RIOK1 RNF126 RNF138 RNF167 RNF185 RNF19B RNF216 RNF26 RNF32 RPF1 RPL23A RPL5 RPS27L RPS6KA1 RPUSD1 RRAD RRM2B RRP1 RRP15 RRP9 RRS1 RTL8A RTN4 RTN4IP1 RXRA SAAL1 SAC3D1 SACK1H SAMD1 SAMM50 SARNP SASS6 SBDS SCARF2 SCP2 SCRIB SDHA SEC16A SEC31A SEH1L SELENOT SEMA3B SERTAD1 SESN1 SESN2 SET SETD1B SETX SFMBT2 SFPQ SFXN5 SGK1 SH3BGRL SH3GL1 SH3TC1 SHC1 SHISA4 SHISA5 SIGLEC14 SIGMAR1 SKP2 SLAMF1 SLBP SLC12A4 SLC16A3 SLC17A9 SLC19A1 SLC25A1 SLC25A33 SLC2A5 SLC30A9 SLC35E3 SLC35F2 SLC38A1 SLC38A5 SLC39A11 SLC43A3 SLC4A1 SLC52A1 SLC7A6OS SLC8A3 SMAD5 SMARCA2 SMARCC1 SMC1A SMC5 SMCHD1 SMIM14 SMN1 SMPD3 SMS SMTN SNAP47 SNRPB SNRPB2 SNRPD1 SNRPD2 SNRPF SNX14 SNX2 SNX21 SOCS1 SP100 SPAG9 SPATA13 SPATA18 SPG11 SPTAN1 SPTLC2 SQLE SRGN SRP68 SRSF10 SRSF2 SRSF3 SRSF7 SRXN1 SS18L2 SSB SSRP1 ST13 ST8SIA3 ST8SIA4 STAG1 STAM STARD4 STAT3 STK11 STK17B STK35 STOX2 SUB1 SUN2 SUZ12 SYNCRIP SYNGR3 SYNJ1 SYTL1 TACC1 TAF5L TAMM41 TARDBP TAX1BP3 TBC1D1 TBC1D10C TBC1D2B TBCE TBL2 TBX21 TCF3 TCF4 TENT5A TEPSIN TERF2 TERF2IP TEX30 TFB2M TFDP1 TGFB1 TGFBRAP1 THAP9 TIAM1 TIGAR TIMM10 TIMM21 TIMM44 TIMM8A TINAGL1 TIPIN TJAP1 TJP2 TLR7 TM7SF3 TMA16 TMED2 TMEM107 TMEM109 TMEM115 TMEM151B TMEM168 TMEM177 TMEM181 TMEM192 TMEM209 TMEM68 TMEM91 TMEM97 TMOD2 TMPO TMTC4 TNFRSF10B TNFRSF10C TNFRSF10D TNFRSF8 TNFSF11 TNFSF4 TNFSF9 TNIP2 TOE1 TOMM40 TOMM5 TOP6BL TOR1A TOR1B TP53BP2 TP53I3 TP53INP1 TPM3 TPP1 TPRKB TRA2A TRA2B TRAF3IP2 TRAF3IP3 TRAF4 TRIAP1 TRIM22 TRIM28 TRIM32 TRIM65 TRIOBP TRIP10 TRIP13 TRMT5 TRMT61A TRNT1 TROAP TRPT1 TSFM TSN TSPAN14 TSPAN33 TTC27 TTC33 TTC5 TTLL12 TTYH3 TWF1 TYMS U2AF1 UAP1 UBAC2 UBC UBD UBE2C UBE2S UBE4A UBIAD1 UBXN8 UCP3 UHRF1 ULK4 UNG UPF2 UQCC1 UQCC3 URB2 USP1 USP13 USP20 USP33 USP34 USP36 USP42 USP6 UTP15 UTP3 VAX2 VPS13A VPS37D VPS9D1 VRK1 VSX1 VWA5A VWCE WASF2 WBP11 WDR12 WDR3 WDR37 WDR82 WIPI1 WNT11 WRAP73 WSB1 WWP1 XAB2 XPC XRN2 XRRA1 YDJC YJEFN3 YJU2 YOD1 YWHAH ZBED1 ZBED4 ZBTB16 ZBTB17 ZBTB20 ZBTB45 ZC3H7A ZC3HAV1 ZDHHC18 ZDHHC9 ZER1 ZFAND2B ZFAND5 ZFP90 ZFYVE1 ZHX1 ZKSCAN3 ZMAT3 ZMYM3 ZMYND19 ZNF134 ZNF177 ZNF195 ZNF208 ZNF211 ZNF217 ZNF222 ZNF24 ZNF254 ZNF273 ZNF324 ZNF337 ZNF367 ZNF385A ZNF410 ZNF446 ZNF467 ZNF468 ZNF529 ZNF532 ZNF555 ZNF561 ZNF563 ZNF564 ZNF593 ZNF621 ZNF654 ZNF658 ZNF671 ZNF672 ZNF684 ZNF709 ZNF740 ZNF746 ZNF761 ZNF79 ZNF805 ZNF850
Column: pone.0160791.s002.xlsx-BETR-20037-200_10_Gy

Paper: PMC4978405 (part 1 of 2)
